Paper: PMC4263151
Gene lists read by software from the paper's tables and supplementary files (Rummagene). Names were converted to human gene symbols, whatever the organism studied; row order is not kept.

Column: ncomms6323-s2.xlsx-Feuil1-List_of_PRC_targets_up-regulated_in_cells_undergoing_oncogenic_RAS-induced_senescence
Caption: Supplementary Data 1List of PRC targets up-regulated in cells undergoing oncogenic RAS-induced senescence
Genes (474): ABCA3, ABCC8, ABHD2, ABHD5, ABHD6, ABTB2, ABTB3, ACKR3, ADAMTS20, ADAP2, ADCY4, ADCY8, ADCYAP1, ADGRB3, ADGRF4, ADGRG1, ADORA1, ADRA1A, ALDH1A3, ALDH1L1, ALK, ALOXE3, ANOS1, AREG, ARHGAP24, ASB2, ATF3, ATP2A3, ATP8A2, AVP, AVPR1A, BAIAP2, BARX1, BARX2, BBLN, BCAN, BCL2L10, BHLHE40, BHLHE41, BIK, BIRC3, BMAL1, BMP2, BMP8B, BNC1, BPGM, C1QL2, C6orf141, CA12, CACNA1E, CACNA2D3, CACNG6, CADM3, CALCA, CALCR, CAST, CBLN1, CBLN2, CBLN4, CCDC177, CCDC178, CCNA1, CCND2, CCNE1, CCR10, CD164, CD1D, CD300A, CDK17, CDK5R2, CDKN1A, CDKN2A, CDKN2B, CDX2, CEBPA, CELF2, CELSR1, CHRDL2, CHST11, CHST2, CHST8, CIDEA, CITED1, CLDN5, CLDN6, CLDN9, CLIC5, CLSTN2, CNIH3, CNTFR, CNTNAP2, COL19A1, CPEB1, CRABP1, CRHR1, CRYBA2, CRYL1, CSMD1, CTNND2, CUX2, CXCL14, CXCL8, CXCR4, CYP26B1, CYP2J2, DACH2, DCC, DGAT2, DIMT1, DIO3, DKK2, DLK1, DLX2, DLX3, DMD, DMRT1, DSCAML1, DUOX2, DUSP15, DUSP4, DUSP6, ECE2, EDN1, EGLN1, EGR2, EGR3, EGR4, EIF2AK2, ELAVL2, ELMOD1, EMX1, EN2, ENTPD3, EOMES, EPB41L3, EPHA4, ERG, FAM43B, FBXL14, FBXL16, FBXL8, FBXO39, FERD3L, FGF12, FGF14, FGF19, FLT3, FOXD3, FOXJ1, FOXL2, FRMD4B, FRMPD1, G0S2, GABRA2, GABRA4, GABRA5, GAD1, GADD45G, GADL1, GALNT18, GALR1, GATA4, GATA5, GBX2, GCH1, GDF7, GDNF, GHSR, GJB2, GPR158, GPR4, GPR50, GPR83, GRB10, HAND1, HAP1, HBA1, HBA2, HBEGF, HCN4, HCRTR2, HECW2, HES1, HES2, HES7, HEY1, HID1, HLA-B, HLA-G, HLF, HMX3, HOMER3, HOXA9, HOXB2, HOXB9, HOXC13, HOXC6, HOXD13, HOXD4, HOXD8, HOXD9, HPCAL4, HRH3, HRK, HS3ST1, HTR1B, ICAM1, IER3, IGFBP1, IHH, IL10RA, IL1RAPL2, IL6R, IL7, IMPDH1, INSM1, IRF8, IRX4, IRX6, ISL1, ITCH, ITGA2, ITPKA, ITPR1, JAG2, JPH4, JUNB, KCNA1, KCNA5, KCNC4, KCNG1, KCNH6, KCNJ4, KCNK13, KCNK17, KCNK3, KCNK9, KCNMA1, KCNN4, KCTD12, KDM6B, KL, KLF14, KLF9, KLK10, KY, LGI3, LHX1, LHX2, LHX5, LHX6, LIF, LIPG, LMAN1L, LMO1, LMO2, LPL, LPO, LRFN5, LY6H, LYPLA1, MAFB, MAPK4, MAPKAPK3, MATCAP2, MATK, MCTP1, MDGA1, ME2, MEOX2, MLNR, MLPH, MMP1, MMP3, MRS2, MSC, MSX1, MT1A, MT1E, MT1G, MT1H, MT3, MTHFS, MTSS1, MYCL, MYO5A, NDRG2, NEFL, NEFM, NETO1, NEUROD2, NGEF, NGFR, NKX2-8, NKX6-2, NOL4, NPPC, NPY1R, NRG1, NRIP3, NRP2, NTN1, NTNG2, NTRK1, NTRK2, NTRK3, NTSR1, NUP58, OCA2, OLIG2, ONECUT1, OSBP2, OTOP2, OVOL1, P2RX2, PAPOLA, PARM1, PAX3, PAX5, PAX7, PCDH17, PCDH8, PCSK2, PDE4B, PDE4DIP, PDGFB, PDHX, PELI1, PHC2, PHF21B, PHOX2A, PHYHIPL, PIK3R5, PKP1, PLAUR, PLCG2, PMAIP1, PNMT, POLR2A, POLR3E, POU3F1, PPP1R14C, PPP1R1B, PRDM12, PREX1, PRKCH, PRKG2, PROK2, PROM1, PRPH, PTHLH, RAB31, RASD1, RASGRF1, RASGRP2, RET, RFX4, RGS20, RGS6, RHOB, RIMS4, RIPK3, RIPK4, ROPN1, RORA, RORB, RPP25, RRAD, RUBCNL, RUNX1, RUNX2, RXRG, RYR2, SCIN, SCNN1B, SCRT1, SCTR, SEMA6D, SERPINB2, SEZ6, SEZ6L, SGPP2, SHH, SHOX, SLC10A4, SLC12A5, SLC13A5, SLC16A11, SLC16A3, SLC17A7, SLC19A2, SLC22A3, SLC26A4, SLC2A14, SLC30A2, SLC30A3, SLC35D3, SLC37A2, SLC5A5, SLC6A1, SLC6A15, SLC6A2, SLC6A3, SLC6A4, SLC8A3, SLC9A2, SLCO4A1, SLCO5A1, SLITRK2, SMTN, SOCS3, SOX17, SOX21, SOX8, SP5, SPAG6, SPATS1, SPHK1, ST6GAL2, ST8SIA4, ST8SIA5, STAM2, STMN2, STXBP5L, SV2B, SV2C, SYT12, TAC1, TAL1, TAP1, TBX15, TBX21, TCF7, TFAP2C, TFPI2, TGFA, THBD, TLR2, TMBIM6, TMEFF2, TMEM208, TMEM37, TMEM38B, TMOD2, TNFRSF11A, TNFRSF8, TNFRSF9, TNFSF9, TNIK, TNXB, TRIB1, TRIM10, TRIM25, TRIM36, TRIM9, TRPM3, UCP1, ULBP1, ULBP2, USP3, VGF, VSNL1, WNT1, WNT10A, WNT11, WNT6, WNT9B, WT1, XPO1, YES1, ZCCHC12, ZMYND15, ZNF541, ZSWIM5
